Paper: PMC5296735
Source: Rummagene, which extracts columns of genes from supplementary tables. Genes are given as human symbols even where the study used another organism, and not in the table's order.

Column: srep42421-s2.csv--GeneSymbol
Caption: Supplementary Table S1
Genes (1999): A4GALT, ABCA1, ABCA7, ABCB6, ABCC5, ABCD4, ABCG5, ABHD11, ABHD16A, ABHD3, ABHD5, ABL2, ABTB1, ACAA1, ACAD10, ACBD4, ACER2, ACOX1, ACOXL, ACP3, ACSL1, ACSL4, ACSM2B, ACTA2, ACTN1, ADAM19, ADAM8, ADAMTS19, ADAMTSL1, ADARB2, ADCY2, ADCY4, ADGRE2, ADGRE3, ADGRG3, ADGRL2, ADH1C, ADM, AFDN, AFF1, AGBL3, AGBL4, AGFG1, AGO4, AGPAT2, AGRN, AGTPBP1, AGTRAP, AHCTF1, AHDC1, AHNAK2, AIF1, AIM2, AK1, AK4, ALDH3A1, ALOX5, ALOX5AP, ALOXE3, ALPG, ALPK1, ALPL, ALX3, AMD1, AMN, AMN1, AMPD3, ANAPC15, ANG, ANGPT4, ANKMY1, ANKRD13B, ANKRD13D, ANO10, ANO7, ANP32A, ANPEP, ANTXR2, ANXA11, ANXA2, ANXA3, AOAH, AOC3, AP3S2, APAF1, APBB1, APBB1IP, APC, APH1B, APMAP, APOBEC3A, APOBEC3B, APOLD1, APPL2, AQP5, AQP9, ARAP3, AREL1, ARF3, ARG1, ARHGAP19, ARHGAP24, ARHGAP26, ARHGAP40, ARHGAP9, ARHGEF10, ARHGEF11, ARHGEF40, ARID3A, ARID4A, ARID5A, ARL11, ARL4A, ARL6IP6, ARL8A, ARL8B, ARLN, ARMC2, ARMC6, ARNT2, ARPC4-TTLL3, ARPC5, ARRB2, ARRDC4, ARSA, ARSF, ARSG, ART5, ARX, ASAP1, ASB7, ASGR1, ASGR2, ASIC2, ASPH, ASPRV1, ATF3, ATG16L2, ATG2A, ATG7, ATG9A, ATMIN, ATOH8, ATP11A, ATP11B, ATP13A2, ATP13A3, ATP2B2, ATP2B4, ATP6V0B, ATP6V0E1, ATP6V1C1, ATP6V1G2, ATP7A, ATP9A, ATXN1, ATXN7, AVIL, AVL9, AVPI1, B3GNT2, B3GNT5, B3GNT7, B3GNT8, B4GALT4, B4GALT5, B9D2, BACH1, BAIAP2, BASP1, BAX, BAZ2B, BBIP1, BCAT1, BCHE, BCL2A1, BCL2L15, BCL3, BCL6, BCLAF3, BCORL1, BEST1, BICDL2, BIK, BKGD, BLMH, BLOC1S1, BLTP3B, BMP1, BMP2K, BMX, BPIFB2, BRCA1, BRD9, BRI3, BSDC1, BST1, BTBD10, BTNL8, C10orf105, C11orf42, C11orf87, C19orf38, C1D, C1GALT1C1, C1R, C1RL, C1orf198, C2CD2, C2CD4C, C3orf62, C5AR2, C6orf163, C7orf25, C9orf72, CA4, CA6, CAB39, CABP4, CABP5, CACNA1B, CACNA1C, CACNA1E, CACNG3, CACNG8, CACTIN, CACUL1, CAMK1D, CAMKK1, CAMKK2, CANT1, CAP1, CAPZA2, CARD16, CARD6, CARD8, CARHSP1, CASP2, CASP4, CASP5, CASP9, CASTOR1, CATSPER1, CATSPERD, CBL, CBS, CBX1, CCDC126, CCDC134, CCDC144A, CCDC149, CCDC166, CCDC172, CCDC186, CCDC33, CCDC61, CCDC71L, CCDC9B, CCHCR1, CCL3, CCL3L3, CCNDBP1, CCNE2, CCNG2, CCNJL, CCNP, CCP110, CCPG1, CCR1, CCR2, CCSAP, CD14, CD163, CD177, CD28, CD2BP2, CD302, CD36, CD40LG, CD55, CD58, CD63, CD93, CD96, CDADC1, CDC123, CDC14C, CDC42EP2, CDC42EP3, CDC45, CDCP2, CDH24, CDH26, CDH7, CDK14, CDK5R2, CDK5RAP2, CDKL5, CDKN2A, CDKN2D, CDX1, CEACAM18, CEACAM21, CEACAM3, CEACAM4, CEBPA, CEBPB, CELA2B, CELA3A, CEMIP2, CENPN, CEP104, CEP170, CEP19, CERS3, CERT1, CES2, CFAP107, CFAP184, CFAP45, CFAP70, CFAP91, CFAP92, CFLAR, CGREF1, CHD1L, CHD7, CHIA, CHIC2, CHMP2A, CHN2, CHPF, CHPT1, CHRD, CHRFAM7A, CHRNA10, CHST15, CHST2, CHST8, CHSY1, CIMIP5, CKAP4, CKLF, CLC, CLCC1, CLCN1, CLDN16, CLDN7, CLEC12A, CLEC12B, CLEC18B, CLEC1A, CLEC1B, CLEC4D, CLEC4E, CLEC4M, CLIC1, CLK4, CLMN, CLSTN3, CMA1, CMTM1, CMTM2, CMTM6, CMTR1, CNEP1R1, CNFN, CNGB1, CNIH4, CNN2, CNST, CNTNAP3, CNTNAP3B, CNTNAP5, COA1, COL11A2, COL23A1, COL27A1, COL5A1, COL9A3, COQ10B, COQ8A, CORO1C, COX6B2, COX7A2L, COX7B, CPA4, CPD, CPEB4, CPNE2, CPQ, CR1, CR1L, CREB3L1, CREB5, CREBRF, CRHR2, CRISPLD2, CRK, CRLF1, CRYGA, CSF1, CSF2RA, CSF3R, CSGALNACT1, CSGALNACT2, CSNK1G3, CSPG4, CSRNP1, CST2, CST7, CSTA, CSTL1, CT55, CTAG2, CTBP2, CTBS, CTDP1, CTNNA1, CTNNAL1, CTRB2, CTSZ, CTXN1, CUX1, CXCL1, CXCL16, CXCR1, CXCR2, CXorf49B, CYB5R4, CYBC1, CYBRD1, CYP17A1, CYP1B1, CYP27A1, CYP2A13, CYP2B6, CYP2F1, CYP2R1, CYP3A43, CYP4A11, CYP4F2, CYRIA, CYSTM1, CYTH4, DAB1, DACH1, DAPK2, DBF4B, DBN1, DBNL, DCAKD, DCP2, DCST1, DCT, DCX, DDAH1, DDAH2, DDIAS, DDIT3, DDX11, DDX54, DDX59, DDX60L, DEDD, DEF8, DEFB124, DEFB129, DEFB4A, DENND10, DENND2A, DENND3, DENND5A, DERL3, DFFA, DGAT2, DHRS12, DHRS13, DHRSX, DHX34, DHX37, DICER1, DIP2B, DIPK2B, DIS3L2, DISC1, DKKL1, DMXL2, DNAAF11, DNAAF8, DNAI1, DNAJA3, DNAJB5, DNAJB6, DNAJC22, DNAJC3, DNAJC5, DNAJC5G, DNHD1, DNM2, DOCK3, DOCK5, DOK3, DOK5, DOP1A, DPH3, DPRX, DPT, DPY19L3, DPYD, DRAM1, DRC11, DRC12, DRGX, DSC2, DTNA, DUOXA1, DUSP1, DUSP18, DUSP4, DUXA, DYNC1LI1, DYNLT1, DYSF, E2F3, EBLN2, ECE1, EDEM2, EDEM3, EFCAB3, EFEMP2, EFR3B, EGLN1, EGR2, EHBP1L1, EIF4E3, EIF4G3, EIF5AL1, ELAPOR1, ELL, ELMO2, ELMOD3, ELOVL7, EMILIN2, ENKD1, ENPP2, ENTPD1, ENTREP2, ENTREP3, EPAS1, EPOR, ERF, ERGIC1, ERGIC2, ERLIN1, ERV3-1, ESRP2, ETS2, ETV4, EVA1C, EVI5, EVX1, EXD3, EXOC3L2, EXOC6, EXOC8, EXT1, EYA1, EZH1, F12, F13A1, F2RL1, F5, FADD, FAM120AOS, FAM120C, FAM13A, FAM153A, FAM177B, FAM178B, FAM181A, FAM209A, FAM209B, FAM217B, FAM222B, FAM3B, FAM47A, FAM53C, FAM90A7, FANCA, FANCC, FAR1, FAR2, FARSB, FASN, FBXL13, FBXL14, FBXL19, FBXL20, FBXL5, FBXO15, FBXO30, FBXO33, FBXO38, FBXW2, FCAR, FCGR2A, FCGR2C, FCHO2, FCHSD2, FES, FETUB, FFAR3, FGD4, FGF1, FGF4, FGGY, FHIP2A, FIBCD1, FKBP1A, FKBP5, FKBP7, FKBP9, FLCN, FLNA, FLOT1, FLOT2, FMO1, FNDC3B, FNIP1, FOLR3, FOS, FOSL2, FOXB1, FOXC1, FPGS, FPGT, FPR1, FPR2, FRAT1, FRAT2, FRMD1, FRY, FSD2, FURIN, FUT7, FXYD1, G0S2, G3BP1, G6PD, GAA, GAB2, GAB3, GABARAPL1, GADD45A, GADD45B, GADD45G, GAL, GAL3ST2, GALK1, GALNT14, GALNT17, GALNT2, GASK1B, GBA1, GBA3, GBGT1, GCA, GCFC2, GCNA, GDAP2, GDE1, GDPD5, GFRA3, GGT1, GIT2, GK, GK3, GLIPR2, GLT1D1, GLTP, GLYATL3, GM2A, GMFB, GMFG, GMPR, GNA11, GNAQ, GNB2, GNG10, GNG13, GOLGA6C, GOLGA7, GPC3, GPC4, GPD2, GPER1, GPIHBP1, GPR108, GPR141, GPR15, GPR155, GPR160, GPR27, GPR32, GPRC5D, GRAMD1A, GRAMD1C, GRB10, GRIN2C, GRK5, GRM5, GSK3B, GSR, GSTA3, GSX1, GTF2H2C_2, GTF2I, GYG1, GYPA, H1-2, H2AC17, H2AC19, H2AC6, H2AC7, H2AZ1, H2BC12, H2BC18, H2BC21, H3-3B, H3C13, H3C3, H3C8, HACD4, HAGHL, HAL, HAPSTR1, HAUS4, HBM, HCAR3, HCK, HCRT, HCRTR1, HDAC4, HDAC5, HDGFL1, HEATR5A, HEBP2, HECW2, HEPACAM, HEPH, HERC4, HEXB, HGF, HGFAC, HHEX, HIF1A, HIF3A, HIP1, HIP1R, HIPK2, HIPK3, HK2, HK3, HLA-DQA2, HLA-DRB5, HLX, HMG20B, HMGA2, HMGB2, HMOX1, HMX2, HMX3, HNRNPH2, HNRNPLL, HOMER3, HOOK2, HORMAD1, HP, HPCAL1, HPF1, HPR, HPSE, HR, HRH3, HS1BP3, HSBP1, HSD17B11, HSD17B12, HSDL2, HSF4, HSPA1A, HSPA1B, HSPA1L, HSPA6, HSPB6, HSPBAP1, HSPH1, HTATIP2, HTRA1, HYCC2, HYOU1, ICAM3, IDO1, IDS, IDUA, IER3, IER5L, IFI16, IFITM2, IFNAR1, IFNAR2, IFNGR1, IFNGR2, IFNLR1, IFRD1, IFT20, IGF1R, IGF2R, IGLL1, IKBIP, IL10RB, IL13RA1, IL17RA, IL17RE, IL17REL, IL18, IL18R1, IL18RAP, IL1B, IL1R1, IL1R2, IL1RAP, IL4R, IL6R, IL9R, ILRUN, IMPA2, IMPDH1, INHBB, INHBC, INO80D, INPP5A, INS, INSIG2, INSR, INTS3, INTS6, IPMK, IQCJ, IQCN, IRAG1, IRAK3, IRS2, IRX5, ISLR, ISLR2, ISY1-RAB43, ITGA9, ITGAX, ITIH4, ITPK1, ITPKC, ITPR2, ITPRID2, JADE3, JAK2, JAK3, JAML, JDP2, JMJD6, JPT1, KANK3, KAT6A, KATNAL1, KATNB1, KATNBL1, KBTBD7, KCNC3, KCND3, KCNE3, KCNE5, KCNH2, KCNH4, KCNJ15, KCNJ2, KCNMB4, KCNQ2, KCNQ4, KCTD16, KCTD19, KCTD21, KCTD5, KDM3B, KDM5B, KDM6B, KDM7A, KIAA0040, KIAA0232, KIAA0319L, KIAA0825, KIDINS220, KIF13A, KIF1B, KIF26B, KIF3C, KIRREL2, KIRREL3, KLC2, KLF6, KLF7, KLHDC7A, KLHL2, KLHL38, KLHL8, KLK3, KPNA1, KRAS, KRCC1, KREMEN1, KRT23, KRT32, KRT73, KRT85, KRTAP10-10, KRTAP10-12, KRTAP10-8, KRTAP23-1, KRTAP3-1, KRTAP3-3, KRTAP4-12, KRTAP5-10, KRTAP9-7, LALBA, LAMP2, LAMTOR5, LARGE2, LAT2, LBR, LCE1B, LCE1E, LCE6A, LCOR, LDB3, LDHC, LEF1, LEPROT, LGALS8, LGALSL, LGR6, LHB, LIF, LILRA2, LILRA4, LILRA5, LILRA6, LILRB2, LILRB3, LIME1, LIMK2, LIN7A, LIN9, LIPI, LITAF, LMF1, LMNB1, LMTK1, LOC400499, LPA, LPAR2, LPCAT2, LPCAT3, LPP, LRG1, LRP10, LRP3, LRPAP1, LRRC26, LRRC4, LRRC70, LRRC74A, LRRD1, LRRFIP2, LRRIQ3, LRRK2, LRRN3, LRWD1, LSMEM1, LSR, LTA4H, LTB4R, LTBR, LXN, LY9, LY96, LYG1, LYN, LYRM2, MACIR, MACROD2, MACROH2A1, MAEA, MAFG, MAG, MAGEC2, MAK, MAML3, MAN1A1, MAN2A2, MANSC1, MAP1LC3B, MAP2K3, MAP2K4, MAP3K13, MAP3K2, MAP3K20, MAP3K3, MAP3K5, MAP3K8, MAP4, MAP4K4, MAP7D2, MAPK1, MAPK13, MAPK14, MARCKS, MARCO, MARK2, MARVELD1, MAS1L, MAST3, MBOAT1, MBOAT2, MBOAT7, MBP, MCL1, MCTP1, MCTP2, MDM2, MED13L, MED24, MEF2A, MEGF6, MEGF9, MEN1, METTL22, METTL8, METTL9, MFN2, MGAM, MGRN1, MGST1, MIA, MICAL1, MICAL2, MICOS10, MIDN, MIER1, MILR1, MINDY1, MINDY2, MITF, MKNK1, MKS1, MLLT1, MME, MMP17, MMP25, MMP28, MMP9, MNDA, MOG, MON1B, MOS, MOSPD1, MOSPD2, MOV10L1, MPST, MPZL1, MPZL3, MS4A4A, MS4A6A, MSL1, MSL3, MSRA, MSRB1, MSRB2, MSRB3, MST1, MTF1, MTFMT, MTHFS, MTMR10, MTMR3, MTMR6, MTMR8, MTX1, MUC4, MUC5AC, MUC6, MUSK, MXD1, MXD3, MYBPC3, MYBPH, MYD88, MYEOV, MYL6, MYO1F, MYO3A, MYOG, N4BP2L2, NABP1, NACC2, NADK, NAIP, NAMPT, NARF, NAT14, NBEAL2, NBPF6, NCF2, NCF4, NCLN, NCOA1, NCOA2, NDE1, NDEL1, NDUFB3, NDUFB7, NECAB2, NECTIN2, NEDD9, NEGR1, NEK6, NEURL4, NEUROG3, NFAM1, NFASC, NFE2, NFIL3, NFKBIA, NFKBIZ, NFYA, NHLH2, NIBAN1, NIN, NKX2-3, NLRC4, NLRP12, NLRP3, NLRP6, NLRX1, NME8, NMNAT1, NOP10, NOS3, NOTCH1, NPB, NPEPL1, NPEPPS, NPHS2, NPL, NPNT, NPPA, NPSR1, NQO2, NR5A1, NRBF2, NRDC, NSD3, NSFL1C, NSG2, NSMAF, NSMF, NSUN4, NSUN7, NT5C2, NT5DC1, NTNG2, NTRK2, NUAK2, NUDT12, NUDT16, NUDT5, NUMB, NUP58, NUTM2D, OBSCN, ODF4, OPLAH, OPN3, OR10A4, OR10A5, OR10G4, OR10G8, OR10H2, OR11A1, OR13H1, OR1J4, OR1L3, OR2A25, OR2AG2, OR4A15, OR4D11, OR4X2, OR51A7, OR51F1, OR51I2, OR5A1, OR5V1, OR6Y1, OR7C2, OR8B3, OR8D2, ORAI2, ORAI3, ORM1, ORM2, OSBPL11, OSBPL1A, OSBPL2, OSBPL6, OSBPL8, OSBPL9, OSCAR, OSER1, OSM, OSMR, OSR2, OSTF1, OTOGL, OTUD6A, OTULINL, OTX1, OXT, P2RX1, P2RX2, P2RX3, P2RY10, PABPN1L, PACRG, PACSIN1, PACSIN2, PADI2, PADI4, PAK2, PAK4, PANK3, PANX2, PAPLN, PAQR6, PARP4, PARP8, PAX9, PBX2, PCDHA5, PCDHB13, PCDHB4, PCDHGA8, PCDHGB1, PCED1A, PCGF3, PCLO, PCMT1, PCMTD2, PCSK1N, PCTP, PDAP1, PDE1A, PDE2A, PDK2, PDK3, PDLIM7, PDPK1, PDSS1, PDZD4, PDZD8, PDZRN3, PECR, PELI1, PELI2, PELO, PER3, PET100, PFKFB2, PFKFB3, PFKFB4, PFKL, PGA3, PGD, PGGHG, PGLYRP1, PGLYRP3, PGM1, PGM2, PGS1, PHACTR1, PHC2, PHF20L1, PHF21A, PHKA2, PHLDB2, PHTF1, PI4KA, PICALM, PIK3CB, PIK3CG, PIM3, PINK1, PIP4K2C, PIP5K1B, PIPOX, PISD, PITX3, PJA2, PKD2L1, PKIG, PKN2, PKNOX1, PKP4, PLA2G2A, PLA2G4A, PLA2G4E, PLA2G5, PLAUR, PLB1, PLBD1, PLEKHO2, PLGLB1, PLIN3, PLIN4, PLOD3, PLSCR1, PLTP, PLXDC2, PLXNC1, PNMA5, PNMA8B, PNPO, POC1B, POLR1C, PON3, POR, POU5F1, PPFIA1, PPIA, PPM1A, PPM1F, PPM1M, PPP1R12A, PPP1R12B, PPP1R14A, PPP1R14B, PPP1R18, PPP1R3B, PPP1R3D, PPP2R5A, PPP3CA, PPP4R1, PPP4R2, PPT1, PPY, PRB3, PRDM5, PREX1, PREX2, PRIMA1, PRKCZ, PRKDC, PRMT5, PROB1, PROK2, PROP1, PROSER1, PRPS1, PRR14, PRR21, PRR23B, PRR27, PRRT1, PRSS3, PRSS36, PRSS56, PSORS1C1, PSTPIP1, PSTPIP2, PTBP3, PTCH2, PTEN, PTH2, PTP4A1, PTPN5, PTPRC, PTPRJ, PTTG1IP, PWWP2B, PXK, PXYLP1, PYCR2, PYGL, PYGM, QKI, QPCT, QPRT, QSOX1, QTGAL, QTMAN, R3HDML, RAB14, RAB1A, RAB21, RAB24, RAB27A, RAB2A, RAB31, RAB32, RAB34, RAB35, RAB36, RAB3D, RAB40C, RAB43, RAB44, RAB5IF, RAB7A, RAB8B, RABAC1, RABGAP1, RAC2, RAD51AP2, RAF1, RALB, RALGAPA2, RALGDS, RAMAC, RAP2C, RAPGEF2, RAPGEF3, RARA, RASD2, RASGEF1A, RASSF10, RASSF2, RB1CC1, RBAK-RBAKDN, RBM14, RBM33, RBM44, RBM47, RBMS1, RBP7, RBPJ, RC3H1, RCAN2, RCN3, RDH16, RDH5, RELL1, REM2, REPS2, RERG, RESF1, RET, RETN, RFC2, RFX2, RFX3, RFX4, RGL2, RGL4, RGS14, RGS16, RGS2, RHEX, RHOA, RHOG, RHOT1, RHOU, RHPN1, RILPL1, RIPOR1, RIPOR2, RIT1, RNASE2, RNASE3, RNASE6, RNASET2, RNF112, RNF121, RNF13, RNF135, RNF141, RNF145, RNF146, RNF149, RNF2, RNF208, RNF223, RNF24, ROCK2, ROM1, ROPN1L, RPGR, RPP25, RPS6KA1, RPS6KA3, RRAGC, RRAGD, RRH, RRM2B, RRP12, RSRP1, RTBDN, RTN3, RTN4, RTN4RL2, RUBCNL, RUNX2, RXRA, RXRB, RYBP, S100A11, S100A12, S100A16, S100A6, S100A8, S100A9, S100P, S1PR3, S1PR4, SAMD4A, SAMD8, SAMHD1, SAMSN1, SAMTOR, SAP30, SAP30L, SAR1A, SAT1, SBF2, SBK3, SBNO2, SCAPER, SCARA3, SCGB3A2, SCPEP1, SDCBP, SDHAF3, SEC14L1, SEC16B, SELENOO, SELENOT, SELL, SEMA3G, SEMA4B, SEMA6C, SEPHS2, SERP2, SERPINA1, SERPINB1, SERTAD1, SERTAD3, SESN2, SEZ6L2, SF3B6, SFTPA2, SFXN5, SGCD, SH2B2, SH2D5, SH3BP4, SH3BP5L, SH3GLB1, SHKBP1, SHOC2, SIPA1L2, SIRPA, SIRPB1, SIRPB2, SIRPD, SIRPG, SIRT5, SIRT7, SIX3, SIX5, SLA, SLC11A1, SLC12A6, SLC12A9, SLC14A1, SLC14A2, SLC15A4, SLC16A11, SLC16A3, SLC16A5, SLC16A6, SLC17A4, SLC17A7, SLC18A3, SLC19A1, SLC22A10, SLC22A15, SLC22A17, SLC22A31, SLC22A4, SLC25A29, SLC25A37, SLC25A40, SLC25A44, SLC25A47, SLC26A6, SLC26A8, SLC28A1, SLC29A4, SLC2A14, SLC2A3, SLC31A2, SLC35A2, SLC36A1, SLC36A4, SLC37A3, SLC38A10, SLC38A2, SLC39A1, SLC39A7, SLC40A1, SLC45A4, SLC49A4, SLC4A8, SLC67A2, SLC6A6, SLC71A2, SLC8A1, SLC9A8, SLC9B1, SLC9D1, SLCO4C1, SLF1, SLMAP, SLPI, SLX4IP, SMAD9, SMAP1, SMAP2, SMARCD3, SMIM11, SMIM14, SMIM24, SMIM3, SMPD3, SNRNP35, SNX10, SNX13, SNX18, SNX27, SNX3, SOCS2, SOCS3, SOD2, SORL1, SORT1, SOS2, SOX13, SOX3, SPACA6, SPAST, SPATA13, SPG7, SPI1, SPIDR, SPINK8, SPINT1, SPOPL, SPRR2G, SPTBN4, SPTLC2, SPTLC3, SQOR, SRARP, SRGAP2, SRGAP2C, SRGN, SRPK1, SRPK3, SSBP3, SSH1, SSH2, ST3GAL2, ST3GAL4, ST3GAL6, ST6GALNAC2, ST6GALNAC3, ST7L, ST8SIA2, STAB1, STAC3, STAG2, STAM2, STARD9, STAT3, STAT5B, STEAP4, STK16, STK17B, STK3, STX10, STX3, STX6, STX7, STXBP5, STYXL1, SULT1B1, SULT1C2, SUSD4, SV2A, SVEP1, SVIL, SYK, SYN1, SYN2, SYT3, SZT2, TACC3, TACR1, TACR2, TAF8, TANC2, TANK, TASL, TBATA, TBC1D14, TBC1D2, TBC1D3G, TBC1D7, TBC1D8, TBK1, TBL1X, TBL1Y, TBX19, TCFL5, TDP2, TDRD9, TECPR2, TESMIN, TET2, TFF1, TFF3, TGFBR1, THBD, THBS1, THBS3, THOC5, THPO, TIAM2, TIMP2, TIPARP, TKT, TLE1, TLE3, TLE4, TLE6, TLR1, TLR10, TLR2, TLR4, TLR5, TLR6, TLR8, TM6SF1, TMBIM4, TMC4, TMEM11, TMEM116, TMEM120A, TMEM121B, TMEM144, TMEM145, TMEM151A, TMEM151B, TMEM158, TMEM165, TMEM167A, TMEM167B, TMEM170B, TMEM171, TMEM176B, TMEM185B, TMEM190, TMEM221, TMEM234, TMEM260, TMEM37, TMEM38A, TMEM45B, TMEM59L, TMEM65, TMEM71, TMEM82, TMEM88, TMEM91, TMLHE, TMPRSS7, TMTC1, TMTC2, TMUB2, TMX4, TNFAIP6, TNFRSF10C, TNFRSF12A, TNFRSF1A, TNFRSF9, TNFSF10, TNFSF13B, TNFSF14, TNK1, TNNI1, TNNI2, TNPO3, TOM1, TOP1, TOPORS, TOR1AIP2, TP53I11, TP53I3, TP53INP1, TPCN2, TPD52L2, TPK1, TPM3, TPO, TPST1, TPTE, TPTE2, TRAPPC5, TREM1, TRIB1, TRIM11, TRIM25, TRIM27, TRIM34, TRIM46, TRIM7, TRIOBP, TRIP6, TRIQK, TRNT1, TRPM2, TRPM6, TRPS1, TSACC, TSC22D3, TSEN34, TSHB, TSHZ3, TSLIG2, TSPAN10, TSPAN11, TSPAN13, TSPAN16, TSPO, TST, TTC22, TTLL9, TUBA3D, TUBA4A, TUBB4A, TUFT1, TUSC1, TUT7, TXN, TXNRD1, TYK2, UBA3, UBALD2, UBE2B, UBE2D4, UBE2J1, UBE2W, UBE3D, UBL3, UBL5, UBN1, UBTD1, UBXN2B, UEVLD, UGCG, UGT1A6, UGT2B10, UHRF1, UIMC1, UNC119, UNKL, UPB1, UPP1, USB1, USP10, USP11, USP15, USP17L2, USP3, USP32, USP6, USP8, UTF1, UTS2, VAMP3, VAPA, VASP, VAV1, VAV3, VBP1, VCAN, VCPKMT, VCY, VMA21, VMP1, VNN1, VNN2, VPS37B, VPS53, VPS8, VSIG4, VSIG8, VWA5B1, VWA8, VWF, WBP1, WDFY3, WDR26, WIPF1, WIPF2, WIPI1, WLS, WSB1, WWC3, XPO6, XRCC4, YIPF1, YIPF4, YJEFN3, YOD1, YTHDF1, YY2, ZACN, ZAN, ZAR1L, ZBED1, ZBED11, ZBED6, ZBTB34, ZBTB37, ZBTB47, ZBTB48, ZC3H11A, ZDHHC17, ZDHHC18, ZDHHC19, ZDHHC20, ZDHHC3, ZFAND3, ZFP36L1, ZFP41, ZFTRAF1, ZFYVE16, ZHX3, ZIC5, ZKSCAN7, ZMYM5, ZNF117, ZNF157, ZNF20, ZNF205, ZNF223, ZNF281, ZNF33A, ZNF354A, ZNF385C, ZNF397, ZNF438, ZNF467, ZNF516, ZNF578, ZNF587, ZNF630, ZNF641, ZNF658, ZNF665, ZNF768, ZNF771, ZNF787, ZNF843, ZNF865, ZNF90, ZSCAN1, ZSWIM6, ZSWIM8, ZXDC, ZYX
